Source: Rummagene, which extracts columns of genes from supplementary tables. Genes are given as human symbols even where the study used another organism, and not in the table's order.

Genes (2066): BZW2, MTHFD2L, HYOU1, GTPBP1, CPNE3, MYBPC3, BCAS2, HP, STX7, PPP2R2A, PLCD1, CSNK1A1, ADPGK, GBF1, NFU1, APOA4, TST, RPL26L1, VPS35L, RPL27, ITPA, GNS, TMED10, OGDH, CLIP1, TRIAP1, ELMO1, EEA1, CDC42EP4, EARS2, PAK2, NRP1, ATP5MF-PTCD1, GCDH, TRNT1, NDUFS1, ATP5ME, ROMO1, HSPG2, RAB18, SUN1, MCAM, SCRN2, HBB, TOR1B, UPF2, VPS41, NAMPT, ACADVL, PPTC7, PPWD1, PSMD4, ANKRD13A, BCS1L, NIPSNAP2, TECR, CYB5R3, MIA3, RAB2A, SLC25A12, PGM3, MCAT, STK10, MRPS17, DDX6, CAB39, PDZD8, JAM3, COG5, CRKL, MRPS16, DARS1, MAVS, APOA1, RBMX, ADHFE1, ZER1, TWF1, VCL, LAMC1, DDX39A, ATL2, DHX15, FAHD2A, GDE1, CZIB, TMEM177, SH3GL1, PPIF, ECH1, ATP6V0D1, WDR5, WDR48, RBM39, MAN2C1, CNOT3, TRIP12, GLRX, XRN2, SGCA, RING1, DOCK9, FCHO2, MACROH2A1, GSTM3, RPS8, UBE2L3, HNRNPM, CDK5, SLC25A4, PPM1G, SLC25A24, BAG6, COASY, RNF31, POLB, EPHX2, TIMM9, SGCD, PYM1, AP1B1, BLVRA, TTC1, GOT1, RNF103-CHMP3, HIBCH, FASTKD4, SYN1, CCT8, PIK3R1, USO1, FAM20B, RPL19, DHRS7C, PARK7, DHX9, SUPT5H, VPS51, XPO7, ANXA6, METAP2, RALGAPB, ANKFY1, GLRX3, TANGO2, RABEP1, UBR3, PSMA1, CPSF6, OXSM, NDUFV1, HMGCL, STRAP, RBP4, MOGS, PSME1, NDUFS7, GFER, CSNK2B, FARS2, MAN2B1, ALDH4A1, ERBIN, CACNB2, NUDT12, NPPA, NUTF2, RIDA, TXNDC17, PQBP1, PRPH, VCP, RCC1, RABGGTA, ECM1, POLR2E, BOLA3, TXN, COQ9, NMNAT3, CFP, SH3GLB1, AQR, VMA22, PSMB7, AOX1, MSRA, AKR7A2, SAP18, BCAM, ISCU, ETHE1, NOVA2, ENY2, AOC3, HIP1, NANS, CCDC6, NAA30, ACBD3, USP5, RCN3, EML2, UBE2G1, AP3D1, SHMT2, ALDH9A1, CALR, SND1, LZIC, MRPS30, TRAPPC13, COA7, MAPK8, PSMD1, DNAJB11, NAXD, RPL13, SPARC, USP39, RPN2, GRWD1, RPS5, ABCB7, MRPS25, FHOD3, RBBP9, PDE12, GSTK1, SAMM50, NAA15, SLC4A1, ALDH7A1, NUDT2, GTF2F1, TRIM55, UBA5, SEC13, PGM5, BUB3, LSM2, CMBL, DRAP1, ACIN1, UBQLN4, POLR2C, CCAR2, ATG5, GRB2, IMMT, DDX46, AK3, ATPAF2, PSMD3, GAR1, SYNM, NIF3L1, FARSA, MFGE8, APOM, PNPO, HSPBP1, SULT1A3, IQGAP2, DNAJB2, SNX27, EMC8, GK, ANTXR2, JPT1, BROX, TRAPPC8, DENR, SLC3A2, MYPN, ACY1, CTBP1, DDX19B, TRAPPC6B, NUDT5, TNS1, MRPL4, PNPLA2, PRKCA, DTNA, CARD19, PRDX3, ITSN2, LIAS, FBLN5, HECTD3, DSG2, RAD50, ABHD11, RPRD1B, FXR1, SMAD2, FIS1, SEC23A, SCYL1, GANAB, AHSG, LMAN2, LGMN, RABL6, FASN, EIF5B, KLC4, VBP1, RPL3, RPSA, TBX20, NDUFB3, ARHGAP17, CCDC47, DARS2, STBD1, TRAPPC4, OCIAD1, P4HA1, RCHY1, PARP1, CFL2, ATP2B1, GMDS, SLC20A2, EIF2S2, EMC10, PSMD9, CAT, PDPR, PROC, GFPT1, STAMBP, RPS18, PRKAA2, PEA15, VPS39, ASH2L, MYOT, ASS1, DNM1L, CNDP2, GFM1, TRIOBP, NDUFA7, BRD4, SNRNP40, UBAP2L, DCPH1, GRSF1, ETF1, MTX1, PEX5, GNAS, MIEF1, ATP13A1, TIMM44, GNPDA2, VPS37C, ACAD11, NAA25, AARS1, TSNAX, C9, CNP, TIMM21, MIPEP, RAE1, JUP, RPL10A, PABPC4, EXOC2, RPS4X, GOLPH3, GATD1, DENND10, CLU, ARPC1B, WDR26, RPS16, OMA1, ZW10, UBE4A, PRPF6, PTPN1, ACP1, NCLN, MRPS35, IMPA1, RPL30, RBM15, INPP5A, STX4, BRCC3, MRPS11, PITRM1, PDCD10, ODR4, TM9SF4, PLPBP, ZNG1B, CHCHD4, LIN7C, ARHGEF6, ITIH2, NDUFB7, TKFC, NUP93, BPNT1, TFG, RNASET2, PA2G4, PCCB, TBC1D9B, PRPF4, ERLIN2, RPS6, CHM, DNPEP, NBAS, SNF8, UBXN6, DCTN4, TBC1D24, SNRPD3, SRP68, LONP1, CCT6B, PTCD3, PKIG, ATP5F1D, WDR11, FDPS, SPAG9, PDIA5, PBDC1, RPS3A, ANO6, CCDC25, CTSA, MORC3, SYAP1, PPM1F, PON2, NAPG, TMX4, ACACB, LAMP2, SPTAN1, SART1, GSS, CAMK1, PRUNE1, CSRP3, KARS1, PACS1, PABPN1, PIR, MAPK1, PSMD10, FNBP1, LSM14A, TIMCC, PRPF3, PDPK1, MYO1C, TKT, RPS28, SRP72, SUB1, MRPL49, PDHA1, TALDO1, TINAGL1, PIN1, MIX23, PRKRA, NCOR2, SDR39U1, PPP6R3, DLST, TRAPPC9, RPS12, HNRNPH3, NOP10, DYNC1I2, ARHGAP10, C8B, MCEE, TRAPPC3, ACAT1, MPI, EMILIN1, CRAT, RUVBL1, FADD, TXLNB, NCEH1, DDAH1, SEC11A, LAP3, RTCA, PRKACA, MTAP, MLEC, TXN2, JCAD, SF3B3, FKBP2, RPS17, PRKAB1, AUH, PRRC2C, PEX14, RAB7A, LARS1, ARFGEF1, MAPRE2, WDR47, RPS19, CLINT1, RAC1, H3C15, WASHC2A, RTN4IP1, SPAG7, ACOT13, SRSF11, HACD3, LRPAP1, RPL14, NAXE, PCBP1, GOLGA4, ALDOC, TCERG1, CYC1, PFN2, SLC8A1, KCTD10, NT5C3A, GADD45GIP1, OGT, POFUT1, ATP5PF, XPNPEP1, NFS1, SLAIN2, POLR2H, TTR, MDH1, CTPS1, RPTOR, SEC62, TIMM8B, HAGH, TCEA1, EIF4E3, FAM120A, SNRPA1, COMMD9, L2HGDH, TRIP11, DBT, ADSL, XRCC6, CBR4, EEF1G, PSMD13, PPP1CA, ATP1B1, PIK3R4, NFYC, FOXRED1, MRPS26, PSMA4, SELENBP1, OXR1, PSMB6, HARS1, MSN, EIF2S1, SDHAF4, ATP6V0A1, BIRC6, NOP2, ARFGAP2, FSD2, EFL1, GNG12, PRKAG2, HDAC6, ARPC3, PEPD, PRKCSH, CDC37, SIRT5, UFSP2, NAPA, ERLEC1, PDHB, IDH3B, NARS2, PSMD8, GYG1, EIF3K, STOM, GBA1, AAK1, RIGI, SPTB, MRPL55, MRI1, DIAPH2, SNAPIN, SPCS2, TDRD3, ATP6V1A, COX6B1, FH, NHP2, MANF, EMC2, TOLLIP, TTC38, SMARCC2, HLA-B, CWF19L1, GOLGA3, NT5C1A, VWA5A, CORO7-PAM16, TMOD1, SRA1, ARVCF, SDCBP, HDHD2, CAP1, SACM1L, FYCO1, SSBP1, SCAMP3, FARP1, PDLIM3, SRP19, CSDE1, CHUK, RNF114, ELAVL1, SEC31A, NUCB1, STK24, AIMP2, PRDX5, ADGRL2, GTPBP8, PGLS, NSFL1C, ATP5F1B, ATIC, PDS5B, BLOC1S1, ISCA1, CHORDC1, CERT1, EIF3G, STARD7, MRPL47, RBM12, CC2D1A, DDX5, TLN1, SLC25A3, RIC8A, FTH1, RBM17, ELP2, CRYL1, ARHGAP1, UGGT1, PRPF40A, THOP1, MPP1, ILF3, LSM12, SMYD1, CFH, LMAN1, RPS9, RPS10, MAIP1, PDCL3, COL1A2, PFDN5, GMPR, API5, RPP30, ABCB8, CD2BP2, EPHA4, ALDH3A2, RPL18A, CRELD1, SSR4, AMBP, SZRD1, RHBDF1, MAP2K2, NDUFA6, UBE2H, ACAA2, TMEM126A, BAG1, SVIL, CDK5RAP3, OSTF1, RIPOR1, CHL1, STX18, BCCIP, PTGES3, HSPA9, AKAP12, LXN, BICD2, TPR, MLIP, NIBAN1, SNX5, MOB1A, UGP2, WDR37, SNX3, MRPL19, MAP2K4, TXNDC12, MECR, YARS2, VARS1, GUSB, PSME4, CDC5L, ERH, RAB21, TXNL1, SRSF7, TF, APBB2, PDP1, MAP7D1, QDPR, IDH3A, ACO1, SFXN4, NPLOC4, STUB1, WDR91, COLGALT1, TPP2, OSGEPL1, CMPK1, LSM6, PCNP, QRSL1, OSBPL11, USE1, CLIC4, HINT3, HSPB1, SAMD4A, RDH11, WNK1, SOD2, MTCH2, CORO1C, GET3, DDB1, FDXR, ACLY, DYNLT1, RBM22, MRPS15, PPP1R13L, GUK1, NDUFAF7, PNPLA8, MRPL43, RPS7, CACNA2D1, MT-CO2, ARPC5L, VPS18, APEX1, DYNC1H1, COPS7A, AKR1A1, SHC1, SEC63, DNAJC8, PPOX, KIF1C, ABCC1, JPT2, MRPL17, ANP32B, NUP155, PPP3R1, PLRG1, SPAST, SF3A3, NMT1, RPA1, ANKS1A, CUX1, XRCC5, ECHDC1, TIMM29, HSP90B1, LUM, RENBP, ATP6V1G1, KALRN, EIF4E, EIF5, SYNCRIP, EXOC1, CSE1L, PHKA1, PGGT1B, RAB3A, DERA, DFFA, SLC12A7, ENOPH1, CPOX, ALAS1, LRPPRC, ABHD10, M6PR, OXA1L, COQ3, SLC25A11, ABHD16A, LARP1, APOB, GYS1, MINDY1, YLPM1, MMAB, NSF, KIAA1217, HADH, COPZ1, RUFY1, NUCKS1, ACOT9, BCKDHB, LAMB1, OSBP, SMS, PGRMC1, PAM, POLDIP3, CCDC43, FRYL, UBA3, CUL4A, C10orf71, NDUFB8, SRRT, CAST, WDFY1, PHB2, CNPY3, RPL18, FMO4, LIMS1, XPO1, MRPL11, NECTIN2, PAFAH1B1, ISCA2, NSUN2, GSTZ1, CCDC12, COPE, TSG101, RRBP1, CACNA1C, NIT1, PTPA, RMDN1, ADI1, TMED7, SCP2, MAPKAPK3, FLNC, OLA1, EIF2A, BCAP31, POR, AP3M1, HSD17B11, TOMM22, FGG, PLCG1, NDUFB9, EIF3L, NAGA, NDUFS5, RABGAP1, COA3, MTHFD1, EIF2B4, SERAC1, GNA11, NUDT16, UQCRH, PYCARD, CUTC, TUBB4A, XIRP1, CHMP6, SMARCA5, GIT2, TSC1, HMGCS1, DECR1, ATP1A1, CHKB, TMEM43, SF3B1, SUCLA2, TFAM, ACTR1B, TSC2, ARIH2, SERPINA1, MRPS6, NDUFAF3, C1orf198, GLYR1, ACSL1, MYEF2, DDX23, NRAP, NUP35, BDH1, MICALL1, DNAJC3, HSP90AB1, POGLUT3, SPG7, TSLIG1, EFHD2, STAT3, PPM1A, COQ5, APOBEC2, UAP1, ABCD3, FAF2, CASQ2, OXCT1, RBSN, PSPC1, PFDN6, PSMB5, RPS27L, HSD17B10, NDUFA10, DR1, PSMB1, TMEM263, POLR2B, TUFM, PDXK, UBE2I, STAM, PARVA, PAFAH1B2, MTA2, MATR3, VPS53, MRPL27, RWDD4, STT3B, MRPL20, TOR1AIP1, MAGT1, NPEPPS, LNPK, MRPL10, NRBP1, MRPS34, CSTB, CDK11A, RTCB, THUMPD1, COQ6, HPRT1, MCU, MRPL28, MTX2, SLMAP, VPS35, ADH1B, TBCB, PGP, DDX1, ALDH18A1, PGAM2, CCDC124, TARS1, FBL, SUPV3L1, LMNA, NAP1L4, STOML2, RPIA, CIAO2B, EIF3E, ECI2, RRM1, RFTN1, RAB3GAP1, SERBP1, TSTD1, KGD4, DCTN2, HDHD5, MRPS23, ACTR3, EEF1A1, VCAN, SSB, SIN3A, RELCH, DCTN1, MYCBP, REEP5, UQCRC1, LRRC20, SMPX, PLXDC2, USP8, TSLIG3B, PI4K2A, RPL21, WBP2, TPI1, TAGLN, ATP5F1A, HDAC2, CAPN1, PPP1R7, SF3A1, RAB5A, RPL5, CYRIB, SYMPK, ATP6V1E1, SEPHS2, ATG16L1, RPL17, B2M, MEMO1, THBS4, SF1, ACP6, WASF2, GLO1, RSL1D1, NDUFAF5, SET, NDUFAF6, SDF2, KHDRBS1, VPS16, CLPP, COMMD1, MRPL1, N4BP1, NCKAP1, FKBP3, SLC25A20, MRPS14, SMARCE1, TFRC, RAD23A, NFIA, SRC, RABGEF1, EIF5A, ALDH6A1, LPIN1, LYPLA1, NAA50, SNW1, LIPE, PFKFB2, NUP133, AHCYL1, BTF3L4, HTATSF1, GOLIM4, BRK1, NSDHL, MRPS22, ADD1, UBE2N, PCK2, F9, PPP5C, MRPL22, NUDT14, PPIP5K2, EIF2B3, EMC7, ITFG1, BCAT2, PCNA, OAT, NAA35, RNMT, FLAD1, GMPPB, NDUFAF4, FECH, RAPH1, ACE, CRYZ, MAT2B, ATP5MG, RACK1, GNPAT, RAB11B, SEPSECS, DCUN1D2, DNAJC2, NUP62, CDC73, MSRB3, PDE6D, DLGAP4, IRAK4, MEF2D, MRPL48, ACSF2, SPR, HCCS, MRPL53, DBNL, HCLS1, ECSIT, YARS1, PSMC6, HIBADH, LARS2, SNRPB, TIAL1, ACADM, CPT2, ZYX, ETFA, UBA2, TMF1, VPS13C, MRPL40, PAIP1, PIP4K2A, IPO5, GSK3B, ETFB, PSMA5, ACTL6A, RAB10, COMMD7, RPS25, RPL35, MYCBP2, GPD2, NASP, CHCHD2, NID1, TACC1, EXOC4, DES, BPHL, DAP3, ITSN1, ARCN1, GLG1, RAD21, PTPN6, TJP1, SKIC2, PPIC, MAEA, ZC3H15, MTR, EEF1B2, RPS2, NUFIP2, YTHDF2, ADAM10, CLUH, HYPK, HADHB, UMPS, FIP1L1, TUBA4A, SH3BGR, CTNNBL1, ARGLU1, ECE1, GDI1, RAB4B, KHSRP, MDH2, LRRC40, OTUB1, ACOT8, MTPAP, POLR2A, POPDC2, THRAP3, SNRNP200, NUBP1, CAVIN2, DOHH, USP24, HDLBP, NIT2, THNSL1, SRP9, CARM1, MRPS5, IARS2, LYRM7, RPL15, PSMD7, EIF2B5, CHID1, LCMT1, TXNRD2, GGPS1, TCP1, HTATIP2, YWHAB, NDUFS4, SMARCD3, C8G, HEXB, RPL13A, PI4KB, AKT1S1, ILK, RUVBL2, COMMD6, TOMM40, COPB2, SEC24C, EMILIN2, SMTN, RPS3, NEK7, CCT2, ARFIP1, SUGT1, LDHA, SORBS1, NDUFV3, CPSF2, RELA, COQ10A, ELAC2, SCYL2, FABP5, CBX3, ARHGDIB, VPS33A, DRG1, KDM1A, ASAH1, SCFD1, RBM25, DDX3X, ARPC2, PDK2, HSDL2, LAMTOR3, RPS24, NDUFB5, PNPLA7, CCDC127, DMAC2L, TARDBP, NUDT9, RPL32, MRPS28, ATP6V1H, SLC12A2, ETFDH, GID8, SRPRA, QSOX1, RPL7A, MVP, ATG7, MRPS18B, MAPT, MRPS18A, SRL, NEXN, ARL2, ERO1A, ERGIC1, SNTB1, TUBG1, PDCD6IP, GTF2F2, CYLD, GCLC, KPNB1, FAM162A, GNAI2, NOP58, ILF2, AGPS, GSTO1, TPD52L2, PTRH2, ISOC2, RAB23, CHD4, RHOT1, HNRNPUL1, TBCC, PPP1R8, OGA, F11R, AKAP9, SRSF4, EIF6, ATXN2, BAG3, EFTUD2, DAAM1, SMAP1, OTUD6B, APOO, RPS6KA3, SNRPG, PEBP1, PIK3C3, EIF3J, BANF1, EIF3M, ARMC6, PLOD1, NDUFS2, CLPB, PRPF31, CHMP4B, CCDC22, PPP1R2, NDUFB10, LAMTOR2, ACOX1, PSMD12, CLTC, PCMT1, AHSA1, GGA1, SNU13, NRDC, SLC27A1, STRN, EMC1, USP7, NGLY1, NEDD8-MDP1, SLC44A2, GRPEL1, DYNC1LI1, MIOS, PCDH1, TAPBP, VAC14, KIF2A, TTC7B, SRP54, NT5C2, ARHGEF12, IDH2, RAB6A, SYNJ1, MTMR2, EIF2B2, ATAD1, SNRPD2, DUSP23, CUL1, PHB1, SARNP, MRPL15, CAPG, EIF3H, GATB, MMRN2, GRHPR, GCN1, TGFBI, CCT3, CUTA, MAP1A, OSGEP, NUMB, RPA3, DDI2, PDIA4, SCO1, PPFIA1, TIMM13, FBXO2, FKBP4, B3GLCT, PSMB4, KYAT3, PFDN4, GLS, UQCRFS1, BNIP1, ATP5F1E, GC, PELO, EXOSC7, MIMS1, CCDC141, GAPVD1, AP2A1, KNG1, LRCH3, SELENOS, SLC30A9, DIS3, MAP4, GAPDH, CIAPIN1, CCT4, CMAS, CIAO1, RTN4, DNAJA3, TATDN1, SRSF1, SPRYD4, PUF60, TBCA, VPS36, RRAS, MRPS33, MYG1, LYRM1, AGO2, BCKDHA, ABHD14B, SCFD2, MRRF, MRPL30, UBR4, MRPS9, LRBA, MRPL3, MGLL, GIMAP4, TXNDC9, TRAPPC11, MMAA, RAI14, AP2M1, PTGS1, DPP3, CHERP, HSD17B12, AAAS, G3BP2, NT5E, GALM, CCDC93, TBC1D23, CANX, SEH1L, WIPF1, S100A4, GMFB, IDI1, H2AZ2, SNAP23, MRPL13, COPS3, OBSCN, SART3, QNG1, RPL8, PRKAR1A, ABR, CARS2, C12orf57, NUB1, PSMA7, NDUFA12, RTRAF, DPYSL2, APRT, ELOC, PICALM, ACTR2, NDRG2, SDHA, SF3B4, NDUFA3, COPS4, RPA2, PPP2R5A, RARS1, STIM1, COPS2, MRPL9, RASA1, FARSB, RBMS1, NDUFS3, PHKG1, PYCR2, SMIM12, DMXL1, NUMA1, CAND1, CYB5B, HSPE1, CKAP5, HADHA, SUPT6H, CAMK2D, PAICS, CAPZB, TNNC1, WASHC5, TM9SF3, GPI, SRRM2, TPPP3, DNAJC7, PI4KA, COG3, CHTOP, HECTD1, ALKBH7, SNRNP70, AP3B1, TIPRL, ACAA1, PPP1R14C, HNRNPL, CLPTM1, MRPL21, PRRC1, ITGA5, EXOC7, DYSF, GABARAPL2, SETD3, CS, BNIP3, EPB41L2, GATAD2B, RPS23, PTRHD1, HP1BP3, SBF1, EIF4A2, RPL22, UQCRC2, MRPL44, ENTPD1, COX5A, PCYOX1, FAM114A2, PPCS, COA5, CSTF2T, COPS5, HSPD1, RPL6, SAFB, TSFM, ASL, ADK, SNRPD1, NDUFA2, AFDN, RAB14, SNX2, COX6A2, NQO1, RPL11, METAP1, RPL4, DNAJA4, MAP1LC3B2, MFF, CAMLG, XRCC1, EIF2B1, GCAT, BKGD, MRPL18, NUDCD1, SKIC3, DLD, PSMC5, C6orf136, RAP1GDS1, UQCC1, GMPPA, EDF1, HSD17B4, COMMD5, DPM1, CLPX, ARMH3, COMMD4, ABLIM2, PLEKHO2, HTRA2, NDUFAF1, SMC1A, EIF2S3, NPM1, AIP, PREB, ENDOG, RBPMS2, C1QB, PRDX6, CHCHD3, TNNT2, ACSF3, PLAA, PPIL1, CHMP2A, SMU1, NPC2, HK2, PSMD2, DDOST, MAT2A, YME1L1, PLG, CKM, RPL34, IPO7, CHMP2B, COPB1, WASL, RPN1, ABCE1, VPS45, UBA6, PTER, RPS11, MTFP1, SDHAF3, RASIP1, ACOT1, PPP1R12B, PAPLN, RPL31, GAA, NR3C1, TRAPPC12, SIRT3, HNRNPK, BABAM1, IBA57, KCTD12, PTBP3, PRXL2A, SUGCT, PRMT3, LTA4H, PISD, WASHC4, PPT1, PRPF19, NUP214, CLYBL, SUCLG1, EIF3A, ECPAS, PCYT1A, LGALS3, NARS1, MTO1, HSPA5, DIP2B, PLGRKT, MYH11, MRPL16, CP, PPP2CB, NUP107, D2HGDH, SETD7, LCP1, CAPRIN1, MTOR, ABCF2, LRP1, PRPS1, SNX9, MRPL46, PFKM, DNAJC19, PPP1R21, CDC42EP1, MBNL1, RNH1, DAG1, RBBP7, PDGFRB, TPK1, NUDT21, HOMER2, DCPS, GRIPAP1, INSR, NCK1, COX7A2, USP47, CISD2, MRPL14, UNC45B, ATP5IF1, ADPRS, UFC1, AP2S1, SCCPDH, UCHL5, WARS1, VPS29, PITPNA, PTK2, RILP, MRPS24, TEX264, RANGAP1, RPAP3, UFL1, RPL9, APMAP, ABHD12, COMMD2, RCC2, CXADR, CHMP1A, BNIP3L, PGAM5, CAV1, UBFD1, AGL, G6PD, IRF2BP1, ADSS1, TAMM41, MRPS27, ZPR1, OXSR1, SDHAF2, COG6, DOCK1, NDUFA8, IST1, DENND4C, KDM3B, CALD1, IGF2R, ACADS, PDCD5, MTFR1L, MTERF2, YKT6, CAPNS1, HMBS, ADA, RSU1, RPL36A-HNRNPH2, SNRPF, HRC, AIDA, EGFR, FLOT2, NUDC, F2, TAOK3, TBCD, CIAO3, PHYKPL, AAMDC, NEDD4L, SGTA, UFM1, APEH, GALK1, UCHL3, MICAL1, RBM38, CSNK2A2, STK38L, SDHB, MRPL2, ERP44, BLMH, LSM8, COL18A1, PITHD1, DDRGK1, ESD, LMO7, ENSA, COX19, DCTN3, RPL23A, AS3MT, EDC4, NDE1, AIFM1, SAR1A, NUBPL, PDE4D, MRPS31, LZTFL1, GOSR2, JPH1, PUM1, PSMF1, HNRNPD, COQ8A, GCLM, SBDS, DNAJC11, SQOR, GSPT2, ALPK3, HSPA4, PODXL, DPP9, FXN, PFDN2, SORD, OPA1, RANBP3, MMUT, UGDH, UFD1, CTSB, SMARCA2, DYNLRB1, TIMM50, PMM2, TMEM201, UBXN1, SAE1, ANKMY2, EMC3, TMPO, KLHL31, PSMA3, OPTN, PCCA, ATG3, EXOC5, MMS19, EIF3D, CUL2, CNOT1, MFN2, SNCG, IARS1, PSMD11, CHMP5, PRPF8, MICU1, ERC1, DPY30, MYL7, DHODH, PLEC, FETUB, CACYBP, GOLGA5, VTI1B, FNBP1L, XRN1, MYL4, TPP1, HHATL, GALT, GOLGB1, RRAGC, UBL4A, SKIC8, SMC3, ATP5PO, MIEN1, GLUD1, ATP6V1C1, HBS1L, CLTB, CCT5, PGM2, SEL1L, NADK2, HACL2, PTGR2, EIF3I, UROS, HOOK3, ACO2, APLP2, SGCB, GFUS, UCK1, COX5B, ST13, PSMD5, LAMTOR1, PARS2, SYNPO2L, CAD, LDHD, PSMA2, GPD1, TGM2, RANBP2, PRPSAP2, VTA1, MRPS10, IFI35, WARS2, C8A, RYR2, MTIF3, MICOS10, USP10, PSAP, ARHGAP35, KCMF1, ANKRD17, CCDC51, FERMT3, CSTF1, ALDH5A1, DLG1, RAB3GAP2, RAN, UBE3A, VPS4A, ARMC1, NDUFAB1, ASPH, PPME1, ME3, ATP6V1D, TOMM70, MCC, HTT, MESD, NOMO2, TOP3B, DDHD2, COX7A2L, RPL10, KTN1, CUL5, CHCHD7, PYGB, PAPSS2, SRP14, ARL8B, FOXK1, ROCK2, PIN4, CDS2, MTIF2, MPC2, SLC25A46, TUBGCP2, RAB35, NUP50, RILPL1, UROD, EPHX1, SOD1, SGPL1, SPART, PPIH, PSMD6, PPA1, KANK3, ATP5PD, NDUFV2, VPS26B, IGBP1, PRMT5, COMTD1, EPRS1, UBE2K, PLIN3, MIF, ENAH, GORASP2, DNAJC13, TBC1D4, STIP1, PACSIN3, EIF4G1, ARL6IP5, PKM, COPG2, SF3B2, DLAT, EPS15L1, PTGES2, UBE2F, ARPIN-AP3S2, COX4I1, AGK, TMEM65, CSPG4, C7, PSMA6, GIGYF2, PDAP1, GNB2, SNRPA, TSN, CA2, CD2AP, VPS50, NDUFS6, KIFBP, ITM2B, APOH, MRPL24, RNASE4, TNS2, NDUFA9, NCOA5, DIABLO, DEK, RETSAT, VAPB
Column: pbio.3001144.s009.xlsx-ANOVAinput_2vv_per_ch_imputed-Gene_name
Caption: for each species (Fig 1B, S1–S6 Tables). Evaluation of acquired data is presented in S2–**S8**  Protein intensity matched between species based on EggNOG ortholog groups to compare protein profiles across species.The file contains 2 tabs, one with proteins identified in all samples (with 100% valid values, input for hierarchical clustering Fig 3A) and one containing all proteins identified with at least 2 valid values per chamber (rest imputed, input for ANOVA analyses reported in Fig 3B and S11 and S12 Figs). Please note that this table contains far less proteins than the online database, since orthology groups had to be collapsed to a one-to-one mapping. For full orthology information, please visit the provided database website.(XLSX)  Click here for additional data file

Genes (1813): PREB, AHSG, SCAMP3, BTF3L4, RRAGC, CAV1, CPT2, APEX1, PPP1R14C, THUMPD1, LGMN, CLUH, COMTD1, ARCN1, NDUFAF7, NFU1, RNMT, PPIP5K2, RTN4IP1, CSNK2B, BICD2, POLR2B, GPI, AIFM1, LMAN1, AP1B1, RPL14, MRPS15, GFM1, AIDA, CAND1, CBR4, CPSF6, GFER, G6PD, SSB, OBSCN, DENND10, MAN2B1, IPO7, RAD21, NUP155, BDH1, TRIAP1, HOMER2, TXNL1, COPS3, SLC25A11, RPL13, NT5C1A, LZTFL1, MAP2K4, MRPS14, TRAPPC9, NDUFA12, FKBP3, UQCRFS1, PLGRKT, COA7, AK3, SPG7, TXN2, USP47, COPG2, PSMB1, CNP, LNPK, UCHL5, PRPSAP2, PPTC7, NUFIP2, COQ10A, SAR1A, MGLL, EPRS1, SBF1, SCP2, PSMD11, RSU1, FETUB, SRSF7, MRPL28, B3GLCT, NOP10, DYNC1I2, FKBP2, MRPL18, MRPL17, COQ9, VPS35, TPP1, PHYKPL, RAD50, EMC1, RPL17, PGLS, POLDIP3, PRKAG2, ATP5PD, BCAM, XIRP1, CZIB, MRPL15, VCAN, FERMT3, CSTB, PSMA5, SLC20A2, ADAM10, DDOST, GAPVD1, LIN7C, GATAD2B, TRIOBP, POR, SUPT5H, GK, CAMK2D, TMPO, HDHD5, PTGR2, PRPF3, GCAT, DAG1, CA2, LAMTOR2, FCHO2, SIN3A, MRPL46, DNAJA4, APOA1, MIA3, LRPPRC, VTA1, RAB5A, BLVRA, RNF103-CHMP3, RRBP1, NPM1, HNRNPUL1, USP8, UFL1, MYL7, TXN, PSMD10, CHD4, GID8, TNNT2, RPL10, ZW10, PPCS, USP10, SNRPD2, RPS18, SCRN2, DOHH, SMC1A, GRB2, PDIA4, MRPL44, FHOD3, BZW2, ERP44, RASA1, NRDC, DARS1, FARP1, EML2, PSMD3, RAB3GAP1, AP3M1, OGA, GMPPB, TSG101, ARMC6, VPS29, ALDOC, NOMO2, DNAJC13, NUP35, C8A, ASS1, PPA1, SCO1, MRPS24, NUDT12, RPS10, HDLBP, VPS45, PRDX5, MRPL47, DRG1, CHCHD2, RPA1, CYRIB, SDHAF2, MTHFD1, PGM3, UBR3, HSD17B10, RCHY1, ABCB8, ST13, USO1, BLMH, CNOT1, PEX14, PDK2, BRCC3, PEBP1, PEA15, C8B, VPS53, CLIC4, PPT1, RPS17, IDH3A, TNS2, SLC3A2, TNNC1, MFF, NDUFB5, MOGS, EIF3E, PSMB7, CKM, SYMPK, PPP1R13L, NAA15, MRI1, RPS24, MIX23, DCTN1, SNU13, ACIN1, C1orf198, RPN1, DNAJB11, HSPB1, ANXA6, TTC1, ERH, MRPL14, UROD, SEC31A, EIF5A, MRPL53, TATDN1, RPS2, NUDT21, SHMT2, RBSN, MRPL11, FLAD1, PPP1R12B, PKIG, NSFL1C, SKIC3, APOM, RPS8, CP, SUGT1, SMARCC2, ELMO1, GALK1, SSBP1, TMED10, CTNNBL1, DDB1, GATB, ZYX, UQCC1, NPLOC4, TOMM70, HPRT1, ABHD16A, OMA1, TOMM22, PPP2R2A, FDPS, NPEPPS, MAPK1, PACSIN3, ABCD3, ATXN2, ACAD11, PYGB, MAPRE2, GDE1, NUDT9, SRP54, COLGALT1, PEPD, APOA4, NIF3L1, NDUFS5, PFDN6, GLUD1, RIPOR1, HHATL, ECSIT, TBCD, MRPS17, KHSRP, EDC4, TPI1, MRRF, STK38L, MPC2, DDX6, SPAG7, SUCLG1, ALDH4A1, SDCBP, JPT1, MRPS25, RUFY1, RARS1, SRP68, BROX, SNX9, ESD, PPP2R5A, RPS7, TIMCC, HADHB, ACADS, SIRT3, SNTB1, OLA1, ADHFE1, CRAT, RTN4, SOD2, HDAC2, NDUFA10, SDF2, MRPL27, KALRN, EIF2S2, COPE, PARP1, SYNCRIP, PIN4, IPO5, PGM2, MIF, TST, RAE1, CC2D1A, TOR1AIP1, MAEA, RPS11, NDUFAF5, HSD17B11, TSFM, THOP1, DPM1, MRPL30, EDF1, PSMA1, NDUFB9, RBBP7, MRPL20, PPP5C, SPTAN1, CTPS1, UBE2I, GET3, ACP6, SMYD1, ACO2, NDUFS3, CLPB, TWF1, ITSN1, PGM5, PSMA2, INPP5A, TANGO2, LSM14A, GIT2, CAVIN2, NDUFAF6, PHKA1, RPS9, GAA, CHORDC1, LDHA, PRRC1, SNX2, COQ3, RPS16, FTH1, VAPB, SEC24C, RPRD1B, RAB6A, SCYL1, SNCG, PAIP1, MICOS10, ARPC2, GALM, CHTOP, ADSL, ATP5ME, NEDD4L, MAPKAPK3, PARS2, SEC23A, AKAP12, M6PR, FARSB, PDLIM3, HTT, OTUD6B, RPL34, MPP1, GCLM, CUL1, GSK3B, CSNK2A2, AHSA1, PPME1, VPS37C, TRNT1, OPTN, SF3B2, BCAS2, SPTB, CHID1, DLD, GMPPA, CCDC22, SPAG9, CD2AP, MRPS11, PSPC1, RANBP2, MAGT1, ACADM, STRAP, RPL21, PI4K2A, UBR4, MTCH2, MIMS1, PSMF1, ATP1A1, SPRYD4, FASTKD4, NDUFS6, MCEE, POPDC2, REEP5, ARHGAP17, CIAO2B, MYBPC3, ACAA1, NT5E, PAPSS2, UNC45B, OSTF1, NUTF2, MRPS23, TIMM50, RAI14, DDX3X, ACACB, RBM17, YKT6, MAP7D1, PAK2, XRCC6, RETSAT, PDE12, GMPR, KPNB1, ANKRD17, MRPL49, SF3B4, CXADR, ARMC1, DDAH1, VCL, DCPH1, ACOX1, GOSR2, CALR, USP24, RABGGTA, UQCRH, AHCYL1, PRPF6, EMC3, OXSR1, RNH1, DCTN3, MICU1, NPC2, EPB41L2, MSRA, COASY, MAP1A, ATG7, ABHD10, DENND4C, COA3, AIMP2, TMEM65, PSMB4, TPP2, POLR2C, PISD, PGP, MRPS34, AIP, DYSF, AS3MT, NUP107, MYG1, GORASP2, LCMT1, FXN, DYNLRB1, TFRC, PSME1, EPHX2, HYOU1, NCLN, RPS12, PDPR, CAMK1, PDAP1, CAPNS1, LAMB1, CACYBP, HNRNPM, STAM, CCDC127, ACOT1, MMS19, CCT4, HNRNPD, HTATSF1, ERLIN2, ISOC2, STX7, RWDD4, NUDT5, GLG1, TIMM13, PRXL2A, IGF2R, NDUFA8, SNW1, TSNAX, THRAP3, ATP5MF-PTCD1, HNRNPK, NFIA, RAB3A, PSMD9, RPS3, NIT1, IDI1, POGLUT3, PICALM, RPTOR, CMPK1, ATP5PO, DYNC1LI1, SNF8, PSMD6, LYPLA1, PDPK1, EIF5B, RYR2, FAM120A, OXSM, GRPEL1, ZPR1, LRP1, ERGIC1, STK24, ACE, MRPL40, LSM8, PDIA5, TUFM, MESD, UGGT1, RAB7A, ACOT13, IMPA1, DPP3, EXOC5, GSTM3, BPHL, TJP1, SNRPA, MRPS5, MAIP1, UAP1, DAP3, DNAJC19, PPP6R3, SLC8A1, ENOPH1, NUMB, PCBP1, COX7A2, AFDN, NDUFS2, SH3GLB1, ALDH6A1, MRPS27, CBX3, RHOT1, TPPP3, DDX23, TXNRD2, GLS, PTER, COPZ1, LGALS3, RPL30, ACLY, MIEN1, TTR, SLC4A1, FDXR, MRPS26, PLCD1, CHCHD3, CIAPIN1, PPP1R7, VCP, DHODH, BCKDHB, TIMM44, SAE1, HSPE1, MRPS30, QNG1, CTBP1, GOLGA4, RBM38, NUBPL, CDC42EP1, RRAS, MRPS6, D2HGDH, NDUFA3, C10orf71, MTHFD2L, CSE1L, EIF2A, BCS1L, SNRNP70, SPCS2, PELO, RABEP1, HECTD1, NDUFS1, SUPT6H, TSLIG3B, BNIP3, ITM2B, WASHC5, COQ5, VPS13C, TUBA4A, LAMP2, RBM22, COG3, UCHL3, TRAPPC12, RAB35, SELENBP1, OSBP, TRIM55, PCCA, DPYSL2, POLR2A, SMC3, ITSN2, EEA1, CRELD1, ATP5F1D, SZRD1, SF3B1, P4HA1, AP2M1, DCTN2, MTERF2, SARNP, DCUN1D2, PTPA, RPAP3, SNRPD1, ETFA, EIF2B4, ARL8B, CARS2, CALD1, DNAJC2, TIPRL, KNG1, SMAP1, DERA, TIMM29, OAT, ADH1B, F2, SORBS1, RAB14, EIF2B2, C1QB, PMM2, ARHGAP1, ATL2, DCTN4, SEPHS2, CISD2, ITIH2, ENDOG, PARK7, G3BP2, UBE2N, IST1, F9, DRAP1, AGO2, UFC1, PLPBP, PRPF19, ADK, PRPF31, ASAH1, STRN, PBDC1, WDR37, COPS5, ATP6V0A1, MRPL1, SLC30A9, HMGCL, SCFD2, GNB2, GCN1, MRPL21, ETHE1, UBE2G1, ATP5PF, DDI2, GLO1, CCT2, GC, VPS4A, EIF4E3, CHCHD4, PSMB5, PLRG1, SNRNP40, NMT1, PI4KA, PLAA, FARSA, RBPMS2, MRPL22, EIF2B1, FECH, RAB3GAP2, CCDC124, SBDS, SHC1, KARS1, GFUS, STT3B, ACTR2, OSGEP, BOLA3, NUP62, CYC1, DSG2, RPL11, MRPL13, NEK7, MICALL1, SF3A1, OGT, PTRH2, GATD1, MSN, NDUFAF4, LSM6, TGM2, ACAA2, USE1, L2HGDH, NDUFB10, YWHAB, PITRM1, YARS2, MAP4, TAMM41, ATP6V1A, EMC8, SF3B3, TM9SF3, DHX15, PSMD2, SEH1L, FABP5, OXA1L, TXNDC12, BAG3, PRKAR1A, PDXK, RPIA, UMPS, GIMAP4, NEXN, COQ6, EIF2B3, IBA57, CCT3, MCAT, PEX5, IARS1, EIF4E, DMAC2L, COPS2, ATP6V1E1, PARVA, HACD3, OSBPL11, CRYZ, FNBP1, EEF1G, ETF1, NGLY1, BNIP1, PRDX6, CLU, RPL7A, CAP1, GLYR1, PCCB, TM9SF4, SMU1, H2AZ2, PSMC6, YLPM1, RILPL1, STAMBP, RPS3A, GOLPH3, CTSB, XPO7, MRPS9, YTHDF2, TXNDC17, CCDC6, ENSA, ACTL6A, CPOX, RPS6KA3, DBNL, MTPAP, SUPV3L1, CDS2, ADI1, SRA1, LIMS1, FXR1, CSTF1, SF3A3, ERO1A, NQO1, ACTR3, SNAP23, PSMD12, CORO1C, VARS1, SPR, WASL, EMC10, CCDC51, CSNK1A1, PFKFB2, KIAA1217, C6orf136, BKGD, TIMM8B, TRAPPC3, FKBP4, PIK3R4, CORO7-PAM16, GGPS1, SNRNP200, SNX3, ATIC, GABARAPL2, RALGAPB, MMRN2, EIF3H, PRPF4, RTCB, CAT, ISCU, SOD1, PPP1CA, HSD17B12, MAT2B, NDUFS7, LDHD, IMMT, NCKAP1, DENR, RIC8A, DFFA, SRRM2, ACSF3, STAT3, TBC1D4, ABHD11, NSUN2, GANAB, ACADVL, ECH1, BAG6, CCDC47, LSM2, MRPS10, ATP1B1, EIF3M, TMOD1, RANGAP1, CHERP, MIPEP, SART3, PRMT5, ABCB7, RPL19, COPS7A, NSF, ARPIN-AP3S2, MRPL43, UBE2F, MAVS, ANKRD13A, METAP1, COX6B1, UFD1, CLYBL, HMBS, LONP1, GLRX, PDP1, SEC63, DIS3, RAB21, ATG5, RAN, EPS15L1, RIGI, COMMD5, YME1L1, UBE2L3, RAB18, CCDC141, COPS4, MRPL9, ERC1, CANX, ISCA2, COMMD9, HYPK, GOLIM4, ENTPD1, GOT1, DYNC1H1, COMMD2, KIF2A, ARVCF, PHB1, TXLNB, ENAH, FGG, AUH, DBT, GUK1, IARS2, NANS, MSRB3, MRPS33, SEC13, SCFD1, MPI, DARS2, CHMP2A, LIAS, UBQLN4, NUP93, BPNT1, BCCIP, POFUT1, EXOC4, RPL15, TIMM9, UBFD1, UBE3A, LPIN1, CFL2, AAMDC, DOCK1, RAD23A, SDHA, ECI2, RELCH, PGAM2, HRC, AKR7A2, CUL5, COX19, EIF2B5, TSC2, LRCH3, RRM1, PCNP, SRL, AKR1A1, ACAT1, PSAP, HSPA5, WDR5, RPS5, MRPL55, AARS1, EIF3J, DCPS, ITPA, STIP1, NR3C1, SUCLA2, OCIAD1, RBM12, PPIF, IQGAP2, PPM1A, HNRNPL, SLAIN2, ATP5F1B, BRD4, CDK5, ATP5MG, LCP1, PLEC, PCMT1, AKAP9, SRP14, PGRMC1, ALDH9A1, DES, API5, ROMO1, CCT5, UBE4A, DAAM1, NAA25, PHB2, RPL13A, FNBP1L, PIR, XPNPEP1, TMEM263, SETD3, ANKMY2, RDH11, SRPRA, ADSS1, RPS19, PPM1G, NDUFA9, LMO7, RPL27, NUDC, GOLGA3, PPP1R8, PRRC2C, ATP6V1D, TTC38, SYNPO2L, SMPX, CARM1, ACTR1B, MANF, MMAA, NIBAN1, RASIP1, RPS28, SF1, ATP5IF1, NECTIN2, RPL18, AOC3, PPOX, GBF1, NDUFB7, UBA5, MRPS22, PPIH, ABLIM2, YARS1, KTN1, SNRPA1, MYO1C, VMA22, KGD4, DNAJC11, TCP1, GNAS, SUB1, SLC25A3, CSRP3, PCYT1A, TRAPPC8, TMX4, HSPA4, DNAJC3, COQ8A, MLEC, GNPDA2, EEF1B2, ELAC2, GPD1, HTATIP2, HACL2, FLNC, CUL2, EXOC2, CHMP1A, ARPC5L, CSPG4, ARHGDIB, TSN, LRRC40, COX7A2L, ABCF2, UBE2K, VBP1, MTO1, NAXE, HIBADH, PAM, VPS33A, SRRT, NUCB1, MAPT, APRT, ARL6IP5, CMBL, PSMB6, LRRC20, DOCK9, PSMA3, RTCA, EIF2S1, CARD19, EIF4G1, USP5, WASHC2A, LXN, EIF3A, RNASET2, SNRPD3, DYNLT1, PPFIA1, DECR1, CIAO1, NDUFV1, NASP, CHL1, SNAPIN, DNAJA3, HSP90B1, MTAP, NUMA1, LMAN2, MRPL2, FAHD2A, HSPA9, CYB5R3, RTRAF, RBM15, RPA2, KCMF1, PRPH, ANO6, PFDN5, GNAI2, CLINT1, HSPD1, SNX5, MRPS31, STBD1, ERBIN, UBA6, SMIM12, RACK1, AGK, ECPAS, PSMD8, ALPK3, FH, NCEH1, HSPG2, SLC25A24, KLHL31, SDR39U1, TUBGCP2, MCC, ARHGEF6, VPS36, SDHAF4, PLG, PFN2, MTX1, BCAP31, HDHD2, GOLGA5, NDUFA7, MTA2, PTCD3, DPP9, RPS27L, EIF3G, ALDH7A1, TOLLIP, STX4, KCTD10, SGCB, GTPBP1, ACY1, COX5B, LTA4H, CLPX, COPB1, PSMA4, RAB2A, LRBA, ELAVL1, HSD17B4, JPH1, FAM114A2, RBM25, PDGFRB, ECE1, RPL4, CS, TBCA, PIN1, CHMP6, NAA35, RILP, EMC7, HIP1, SNRPF, ETFDH, SCYL2, TAGLN, SACM1L, RPL26L1, ITGA5, RPS23, NUP133, PUF60, COX6A2, ACSF2, TFAM, TKT, RPL8, KIFBP, BRK1, ALDH18A1, PPM1F, PACS1, MRPS28, VPS26B, HK2, HOOK3, UQCRC2, MCU, EMC2, PRPF8, CLTB, TCERG1, ARFGAP2, RPSA, NUBP1, AAK1, NAMPT, TMED7, NEDD8-MDP1, RPL36A-HNRNPH2, RPS25, UFM1, SORD, COL18A1, SQOR, KLC4, LZIC, NRP1, CCT6B, GNPAT, TMEM177, MTFR1L, VPS16, NAPA, DHX9, KYAT3, PHKG1, LARS2, CCT8, SRSF4, RAP1GDS1, TPR, SCCPDH, OPA1, PABPN1, GFPT1, COPB2, GNA11, MRPL4, EIF5, JPT2, UROS, HP, UBXN6, GYG1, HNRNPH3, TNS1, PTPN1, MYL4, SYNM, PRKRA, PCNA, CTSA, SRSF1, NRBP1, KHDRBS1, HIBCH, SART1, CHMP4B, NAA50, FASN, FYCO1, ANP32B, WNK1, RPL10A, PRKCSH, PLEKHO2, PAFAH1B1, ADPRS, CAB39, SERPINA1, GSTZ1, EPHX1, TMEM126A, PFDN2, BANF1, MRPL3, PDZD8, TOMM40, RPL5, PGAM5, SLC25A20, MVP, FSD2, SVIL, HEXB, DLG1, ALDH5A1, SAMM50, NIPSNAP2, MCAM, LAP3, TXNDC9, PTGES2, ARPC3, PSMD4, NDUFAF1, GOLGB1, F11R, EXOC7, GRIPAP1, RAB23, MINDY1, PDHA1, SKIC8, NT5C2, GNS, TF, RPL18A, TARS1, MLIP, LARS1, GNG12, RAB11B, HBS1L, CAPZB, DNAJC8, RUVBL1, SAP18, SIRT5, QRSL1, ROCK2, ATP5F1A, MATR3, OGDH, PPP1R2, APOO, SLC25A12, ECHDC1, RABGEF1, DDX5, TSTD1, LRPAP1, TARDBP, HSDL2, UCK1, IGBP1, CPNE3, ABHD14B, CSDE1, ILF3, TRIP12, TBCC, NDUFA6, PTGES3, NDUFS4, CUTA, APOB, MDH2, TIAL1, C9, PRPF40A, SLC27A1, NUP214, NUDT2, RNF114, OXR1, MMUT, SRP72, PON2, LSM12, NDUFB8, FARS2, BCAT2, SH3GL1, ILK, FOXK1, PPIC, TTC7B, LAMC1, CAPRIN1, NOP58, DEK, SNRPB, HSP90AB1, MDH1, MRPL10, GRSF1, MTFP1, CLIP1, SLC44A2, ATAD1, CLPTM1, TRAPPC11, METAP2, ME3, OSGEPL1, ADA, VAC14, TRAPPC6B, ARPC1B, RCC1, PPIL1, MRPL48, PSMD5, NDUFA2, RPS4X, JUP, DNAJC7, RPL31, LUM, RPL23A, NRAP, LMNA, CACNB2, EFL1, ATP6V1G1, PLOD1, CKAP5, ACBD3, ACO1, FBL, RUVBL2, SND1, NAPG, CDC37, COL1A2, CWF19L1, CNDP2, RELA, VTI1B, DDX46, LARP1, GYS1, TUBG1, EARS2, RAB10, RIDA, CMAS, DMXL1, NIT2, DIP2B, PKM, WARS1, SETD7, SH3BGR, NT5C3A, AGPS, MTMR2, RMDN1, MFGE8, PFDN4, C7, NARS1, ARHGAP10, STOM, GCDH, ARIH2, APMAP, TLN1, PABPC4, ATP6V1H, HADHA, PA2G4, SGCA, ADD1, ABCC1, PRKAA2, CAPN1, MIEF1, MRPS35, MFN2, FOXRED1, MEMO1, SSR4, PSMA6, PSMD7, PLCG1, PRDX3, SDHB, HAGH, GPD2, GCLC, FIS1, ZC3H15, CIAO3, INSR, CAPG, EGFR, HADH, GSTK1, GADD45GIP1, COX5A, AMBP, PTRHD1, PDCD10, PITHD1, PITPNA, RPN2, KCTD12, DTNA, ISCA1, APLP2, SGTA, GRHPR, CERT1, CUL4A, TMF1, WASHC4, RPA3, AGL, TKFC, RBMX, SMARCA5, RABGAP1, ACSL1, NUCKS1, CRYL1, UBA2, IDH2, KIF1C, PSMC5, MRPL19, BAG1, RBMS1, NMNAT3, UBXN1, NCOA5, AP2A1, PNPLA8, NAP1L4, DPY30, DIABLO, EIF6, SGCD, RPL3, MTIF2, CYB5B, ASL, MMAB, FLOT2, PRPS1, FAF2, ATP6V1C1, ANKFY1, PPP1R21, TRIP11, CHM, LAMTOR1, UBAP2L, FBLN5, CHMP5, PDCD5, EFHD2, PPP3R1, GDI1, ALDH3A2, APOBEC2, MAP2K2, SEPSECS, ARHGEF12, STUB1, TRAPPC13, UBL4A, PODXL, LYRM1, HARS1, NDUFV2, MTR, MECR, PLIN3, MOB1A, TFG, EIF3L, MAT2A, TBC1D9B, UBA3, USP7, SNX27, ETFB, ECM1, PTGS1, SPART, FMO4, CHMP2B, NADK2, EXOC1, ABR, TGFBI, RPL9, ASPH, PNPO, RPL6, UBE2H, FAM162A, SLC12A7, RBBP9, SYAP1, ZNG1B, CLPP, PUM1, GMDS, CDK5RAP3, PAICS, EMILIN1, MRPS18A, NDRG2, HTRA2, SMTN, NAXD, RPL22, SET, EIF3I, PSMA7, ACOT9, GALT, PAFAH1B2, DDRGK1, PFKM, BUB3, RBP4, B2M, DLST, UQCRC1, S100A4, KDM3B, MRPS16, LAMTOR3, RPS6, COX4I1, APEH, STK10, DNM1L, PRKCA, WDFY1, ARL2, SLC25A46, DLAT, ATP5F1E, SERBP1, ILF2, ELOC, EIF2S3, GLRX3, GSS, TPD52L2, STOML2, THNSL1, GGA1, LYRM7, MYPN, FAM20B, WDR26, ATG3, ATG16L1, CDC5L, NDUFB3, CLTC, EFTUD2, HP1BP3, PDHB, MRPL16, BCKDHA, IDH3B, PPP2CB, PDS5B, SPARC, TAPBP, RPL32, XPO1, PSMD13, PCYOX1, QDPR, NUB1, EEF1A1, TIMM21, ABCE1, CRKL, CAST, NCK1, RSL1D1, AP3B1, PRKACA, RPL35, HCLS1, TALDO1, SLC25A4, NDUFV3, MT-CO2, NID1, MTX2, VPS41, UGP2, GSTO1, RANBP3, CCDC93, SAFB, PYCR2, NFS1, ATP6V0D1, OTUB1, ARFIP1, MRPL24, RBM39, DNPEP, C8G, TBCB, NSDHL, ATP2B1, CAMLG, GMFB, POLR2E, WARS2, SNRPG, PROC, PDCD6IP, CACNA2D1, WASF2, PRUNE1, DDX1, EIF3D, C12orf57, CASQ2, EIF4A2, PSMD1
Column: pbio.3001144.s009.xlsx-HierClust_input_100_vv-Gene_name

Paper: PMC8084454
